Paper: PMC6662274
Source: Rummagene, which extracts columns of genes from supplementary tables. Genes are given as human symbols even where the study used another organism, and not in the table's order.

Column: 4273108.f2.docx-0-USMG5
Caption: Table S2: the genes included in the aging predictor, the AD predictor, and the network predictor  Click here for additional data file
Genes (8): GOLGB1, TUBA1B, KCTD10, WDR70, PSMD13, ABLIM3, C12orf43, ATRX

Column: 4273108.f2.docx-0-TMEM25
Caption: Table S2: the genes included in the aging predictor, the AD predictor, and the network predictor  Click here for additional data file
Genes (8): BPHL, TMSB4Y, HPR, SLC23A2, IRF8, ZBED4, TERF2IP, HLA-DMA

Column: 4273108.f2.docx-0-CHURC1
Caption: Table S2: the genes included in the aging predictor, the AD predictor, and the network predictor  Click here for additional data file
Genes (8): UST, FADD, LXN, APOLD1, SNX12, KYAT3, UTY, IQCB1

Column: 4273108.f2.docx-0-RPS4Y1
Caption: Table S2: the genes included in the aging predictor, the AD predictor, and the network predictor  Click here for additional data file
Genes (8): PJA1, RAB3IP, MYDGF, CD27, ZNF740, AP2B1, CTSF, IPO7

Column: 4273108.f2.docx-0-TRPC4AP
Caption: Table S2: the genes included in the aging predictor, the AD predictor, and the network predictor  Click here for additional data file
Genes (7): SCG3, PREB, GSTM1, GANAB, PRPH2, CALM1, DDX23

Column: 4273108.f2.docx-1-RPUSD3
Caption: Table S2: the genes included in the aging predictor, the AD predictor, and the network predictor  Click here for additional data file
Genes (19): CLDN10, MAP1LC3A, AP2B1, DNAJC13, C12orf43, VPS37C, LXN, DDX23, RAB3IP, HPR, PJA1, TMEM25, RNF121, RAC3, AIF1, UHMK1, UST, FXR2, RNF25

Column: 4273108.f2.docx-1-UTY
Caption: Table S2: the genes included in the aging predictor, the AD predictor, and the network predictor  Click here for additional data file
Genes (19): WDR70, MRPL40, GPC5, FKBP2, NDRG2, RABGGTA, PGLYRP2, TRPC4AP, TMSB4Y, GOLGB1, ACACA, ALOX5AP, RRM2B, ZNF426, KRT10, ATRX, SLC23A2, CTNNBIP1, CD27

Column: 4273108.f2.docx-1-TUBA1B
Caption: Table S2: the genes included in the aging predictor, the AD predictor, and the network predictor  Click here for additional data file
Genes (19): OLFML3, TXNIP, CD6, TRIM52, SCAP, CALM1, PREB, ZNF14, POMZP3, PRPH2, WAS, AKR1C3, ATP5MK, CAMKK2, MEA1, PINX1, NDRG4, DLST, APOLD1

Column: 4273108.f2.docx-1-SCG3
Caption: Table S2: the genes included in the aging predictor, the AD predictor, and the network predictor  Click here for additional data file
Genes (18): PSMD13, WDR36, TERF2IP, CHURC1, KYAT3, HINT3, HLA-DMA, PSMD5, HSD17B11, EFHB, RPS4Y1, BPHL, TICAM1, ODF2L, CYP26A1, DMKN, LYPLA1, NHERF1

Column: 4273108.f2.docx-1-CTSF
Caption: Table S2: the genes included in the aging predictor, the AD predictor, and the network predictor  Click here for additional data file
Genes (18): PPP2R2C, MTRR, GPR19, ENTPD4, ZBED4, KCTD10, CSF1R, MYDGF, PHF2, TRIM61, STT3B, ILRUN, PCDH18, FADD, CHST7, USP33, MAST2, RAD21

Column: 4273108.f2.docx-2-MEGF10
Caption: Table S2: the genes included in the aging predictor, the AD predictor, and the network predictor  Click here for additional data file
Genes (19): LAMP2, MAP1LC3A, ARRDC3, NT5DC1, RNF123, PIP4P2, NDUFB10, UBLCP1, EIF2AK1, RBSN, ALKBH5, TENT2, DYNC1LI2, KHDRBS1, RBP7, UBE2D3, FAM120B, VPS4B, BNIP2

Column: 4273108.f2.docx-2-CASC4
Caption: Table S2: the genes included in the aging predictor, the AD predictor, and the network predictor  Click here for additional data file
Genes (19): GNPTG, UBE2O, AP1M1, NPHP3, RBX1, ZNF653, SF3B1, MAGED1, TMEM106B, ZNF274, RFFL, CALM1, ARPC4, SCYL1, APBB1IP, DUSP28, GNAQ, NUMB, ADIPOR2

Column: 4273108.f2.docx-2-TGOLN2
Caption: Table S2: the genes included in the aging predictor, the AD predictor, and the network predictor  Click here for additional data file
Genes (19): FAM107B, PAIP2, DPY19L4, SSBP4, SLC44A1, OTUD6B, JPH3, USP11, HECTD1, PHF3, SNX14, GABRA1, FBXO33, ITM2B, SH2D3C, AP3D1, CCM2, GLTP, SLC22A15

Column: 4273108.f2.docx-2-TIMP2
Caption: Table S2: the genes included in the aging predictor, the AD predictor, and the network predictor  Click here for additional data file
Genes (18): SLC25A3, ARHGDIB, VPS39, YWHAB, COPA, ELOF1, MIGA1, LCOR, EDIL3, PSMA2, CMIP, CCNL1, MAF1, SBK1, MAN2A1, RAB40C, WBP2, BBS1

Column: 4273108.f2.docx-2-AP2A1
Caption: Table S2: the genes included in the aging predictor, the AD predictor, and the network predictor  Click here for additional data file
Genes (18): LBR, DDX5, KIF3A, YWHAE, CCND3, ITFG1, COMMD6, MRPL50, SPRYD3, SLC71A2, PA2G4, L3MBTL2, SIN3A, SCOC, SLAIN1, COMMD2, ATF4, TMCC3
